Paper: PMC9005658
Gene lists read by software from the paper's tables and supplementary files (Rummagene). Names were converted to human gene symbols, whatever the organism studied; row order is not kept.

Column: 41467_2022_29552_MOESM7_ESM.xlsx-Sup_table_3_for_Fig_1b-Supplementary_Data-3
Caption: cellular immune responses, morphological changes, cell movement, survival, and proliferation (Fig. 1b, Supplementary Data **3**)  Suppementary Data 3
Genes (372): PLD3 STAT2 TJP2 APC2 CDH13 ABI2 STAT1 TLR2 SOCS7 PLA2G4A MAPK3 PARVA CFLAR MYH10 CXCL10 PYCARD ARPC2 REL TAP1 CYBB ARHGEF17 IKBKB ARF4 ISG15 CDK1 CFL2 NFATC2 PAK3 TRADD NFE2L2 C3AR1 APOE CD14 PPP2R2B VRK2 SIRPA BRK1 VTI1A C1QA C5AR1 DUSP2 OAS2 MYL6 RAB7A GNA15 CASP1 TYK2 RND3 PELI1 BCL2A1 TICAM2 ARHGEF2 NTRK2 MYL12A GABRB3 TLR3 CYBA TANK GNG3 ARHGEF1 MYH9 MYD88 SSH3 ARHGEF9 CCL4 NFKBIB NECTIN3 ARPC4 RHOJ CAPNS1 TSPAN7 MAF EIF2S1 LTBR IFI35 MAP2K2 MPDZ OAS1 PPP2R5D VASP PRKAG2 GABBR1 WAS TNFSF13B WASF3 RPS6KA4 PIK3CD MPRIP IL1RN JAM3 CD86 PSEN2 NFKBIA PRKCZ JAM2 IRS2 TLR1 MAP3K3 PPP1R12C RAP2A JUN TGFB1 RRAS FYB1 RNASEL PLD4 CLEC6A NOD2 SNAP25 TNFRSF1A RHOU TGFB2 CLDN12 NTRK3 EIF2AK2 IRAK2 RAP1B MAPK14 PTPN6 CX3CR1 ELF1 BMPR2 TNFRSF1B ARHGEF3 CYFIP1 TRAF2 MAPT CTTN BCL2 FCGR2A IFNGR2 IFNAR2 FGFR2 NOD1 IFIT3 MAP2K1 GNA11 ACTR3 TGFBR1 CASP8 HCK PFN2 PPP1CA IRAK4 CCR3 MARCO FCGR1A GNAZ RELB PIK3R3 INPP5D CLEC7A MYL9 CAMK1D PRKCD ETS2 BAD PKN1 HLA-DQB1 IFIH1 PIK3CA TSPAN5 ELK3 IL6R MSN C3 PRKCB INPP5F TAB1 SPI1 TNFAIP3 GNAI2 PLCG2 VAV1 NCKAP1 FGD1 CDC42EP1 CPSF4 VIM AKT3 TNFRSF21 UBC NFKB1 LYN TIAM1 CAMK1 CTNNB1 CDH4 GNAO1 TNFSF10 CSK RAP2B PDGFRA HLA-A RIGI RAC1 TLR7 CCL2 IFITM3 ARPC5 NCF4 PARD6A IKBKE TRAF4 NLRP3 ITGB3 RHOQ ITGAL CDH2 SYMPK TNFRSF11A PLCB1 PIK3CG NCF2 P2RX7 IRF7 MMP9 ACTA2 SLC9A1 GLUL IFNGR1 BIRC3 TLN1 GNAI1 MAP3K8 SYK PIK3R6 GHR LCP2 TOLLIP RAC3 B2M OAS3 AZI2 IRF9 SPTAN1 FGFR1 CEBPB PRKCA GSN FYN GAD2 RHOA NECTIN1 ITGA4 PALS1 ACTR2 GNB4 IGF2R ICAM1 CAMK2D CDK5R1 IL1B PPM1L JAK1 PTK2B C1QC RHOG PARD3 IGF1R MRAS RHOB SNCA CCL5 GRINA STAT6 PAK5 RPS6KA1 FGD3 GRB2 CSF1R GNG4 NCKAP1L MFGE8 IL12B BTK WASF2 IFIT1 NCF1 PLCE1 SLC1A2 SOCS6 CDC37 ARPC3 NAIP MCL1 FGF12 FGFR3 HSP90AA1 BMP2 PRKCI PLCG1 INPP5K PPP2R3A ELF4 IL15 PIK3R5 PPP2R2C ITGA5 SYNJ1 CDH20 FOS IRF1 IRAK3 GRIN3A TNIP1 MAPK10 TLR6 IRS1 BAK1 CCND1 CLU CDKN1A ITGAM MSR1 PSEN1 PSMB8 CFL1 MAP4K4 RAB11B BIRC5 RHOH F11R S100B MYH14 RHOBTB1 MAPK4 CAMK2B CYFIP2 PXN TLR4 RAC2 TRAF1 NEDD9 ACTB PAK1 ITGB2 FLNA BAX SOD2 PTK2 FCER1G GABRB1 BACE1 FLT1 C1QB F2R CASP3 LYZ MAGI2 EPB41 TLN2 BCAR1 CX3CL1 ARHGEF6 NGFR IFNAR1 SHC1 ITGB8 NFKB2 IFITM2 ARPC1B TBK1 PRKACA TNF NCSTN PDIA3 FZD1 SLC1A3 CD40 ITGA9 PPP1R3C

Column: 41467_2022_29552_MOESM12_ESM.xlsx-Sup_table_8_for_Fig_2e-Supplementary_Data_8
Caption: inserted into the Floxed-Rosa locus with a stop codon (hereafter referred to as “IkbkbCAF/F” mice)3**8**  Suppementary Data 8
Genes (114): CLEC6A STAT2 B2M CYBA RPS6KA1 CCL2 IFIT3 IRAK2 GLUL RELB TLR3 AZI2 ZBP1 CD14 BIRC5 TF NFE2L2 TNFRSF1B IFNAR2 CTNNB1 RRAS IL1B MYD88 BIRC3 CCL5 IKBKE TNFAIP3 PTPN6 PLA2G4A C2 OAS2 NFKB1 IRF1 SOD2 IL6ST EIF2AK2 ADAR TGFBR1 TLN2 ACTR3 CEBPB IFNGR2 SERPINE1 OAS1 CP IRF7 ISG15 TNIP1 HP TANK MSN FGD3 BAX NCF4 CCND1 MCL1 CSF2RA IFIT2 FASN IGF2R NR1H3 RAP2A PLCG2 GRINA TLR2 HCK IFITM3 NAIP C1QA NOD2 CFB STAT1 HLA-DQB1 HMOX2 IFIH1 NLRP3 C3 LYZ CDKN1A MAP2K1 NCF1 MYL12A IFI35 HLA-A CASP3 RIGI CXCL10 C1QC CSF2RB SPI1 DHX58 IRF9 ICAM1 NFKBIA OAS3 SHC1 ITGA5 ITGAM CFLAR CYBB TAP1 ABI2 ITGAL ITGB2 NFKB2 TRAF2 PSMB8 TRAF1 VASP BCL2A1 RHOQ ITGB3 ACTR2 CASP1

Column: 41467_2022_29552_MOESM18_ESM.xlsx-Sup_table_14_for_Fig_6f-Supplementary_Data_14
Caption: complement system, ROS generation, TLR signaling, autophagy, and phagocytosis (Fig. 6f and Supplementary Data **14**)  Suppementary Data 14
Genes (53): CTSC CTSZ HLA-DOB TLR2 SPI1 STAT1 FCGR1A IRF7 C1QA C1QC ITGB2 CTSA TNFRSF1A PLD4 CD86 CYBB CTSS C5AR1 RAC2 LAT2 CLU IRF8 CD14 EIF2AK2 TREM2 VAV1 FCGR2A CTSD PTPN6 HCK CCL2 TLR7 CTSB PYCARD NOS1 ITGAX CTSV CCL5 CSF1R CYBA CLEC7A ARPC1B CXCL10 TLR1 IL33 CASP8 C1QB TYROBP LYN FCGR2B FCER1G TCIRG1 B2M

Column: 41467_2022_29552_MOESM14_ESM.xlsx-Sup_table_10-1_for_sup_Fig_2a-Supplementary_Data_10-1
Caption: enriched for integrin, TNFR2, and PI3K/Akt signaling (Supplementary Fig. 2a, b and Supplementary Data **10**)  Suppementary Data 10
Genes (45): BLM POLA1 HSP90B1 CDK18 CCNB2 CDK4 NME1 MDM2 FBXO5 PCNA CKS1B H2AX CMPK2 MCM5 RPA2 TOPBP1 PLK1 CCNE2 RRM2 KIF23 KIF11 MCM7 MCM3 SKP2 SMC2 SMC1A TYMS RBL1 TOP2A RRM1 CHAF1A CDKN1A CDKN2C CANT1 NFKBIA DTYMK BRCA2 CCND1 AURKA LIG1 PTTG1 RAD54L POLK CCNA2 PRC1

Column: 41467_2022_29552_MOESM14_ESM.xlsx-Sup_table_10-2_for_sup_Fig_2b-Supplementary_Data_10-2
Caption: enriched for integrin, TNFR2, and PI3K/Akt signaling (Supplementary Fig. 2a, b and Supplementary Data **10**)  Suppementary Data 10
Genes (176): CD200R1 GNB1 ARRB1 TSPAN4 DUSP22 HCAR2 PDE7A ACTR2 LAT2 RHOQ ITGA5 CTNNB1 TRAF3 CEBPB PRKACB ITGB2 HIP1 PRKAR2A HLA-A ASAP1 KRAS GDPD1 MAP2K1 RALA RAP2A GYS1 CFLAR DUSP6 RELA DOCK1 SHC1 BCL2A1 IRF1 RASA1 NCK2 PTPRC PDE8B ITGB3 EPM2A VEGFB RPS6KA1 CYBA PPP1R3D GLUL HTR2B RHOH CSF2RA NCF1 PTPN1 CDC25B TNFRSF1B IRAK2 LCP2 ATF4 ACTR3 PDE1C RRAS ANAPC10 SRC PLA2G4A NCF4 TNFSF12 EZR ANAPC7 INPPL1 RELB PTGIR IL6R PTGER4 IL6ST FPR1 IRAK1 TRAF2 RPS6KB2 GDE1 IL1B ADCY9 GNG11 PIK3R2 MCL1 TNFAIP3 PDGFC PDE4B PRKAR1B FCGR2A ADORA2B PTPN21 GNA13 SH3GL1 CARD10 PTGER2 SMO BAX GSK3B TNK2 RHOT2 NFKB1 FGR ITGA6 BCL10 CSF2RB PTPRO CDC25A NFKB2 SMPDL3B CREB5 RAB34 TNIP1 PDGFA IFNGR2 IKBKE PARVB NFKBIE PDGFB PIK3CD ZYX SOD2 DUSP3 ABI1 CD14 TANK FOXO1 PIK3CB FCGR2B NFE2L2 BIRC3 CXCL3 APEX1 TRAF1 TGFBR1 VASP PTPN6 PLCG2 ICAM1 ITGAM NCK1 LYZ FGF2 NOD2 AAK1 TREM1 PYGL HCK SPI1 PIK3C3 CLTB EIF4EBP1 BMPR1A TF CAPN2 TLN2 H1-2 JAK2 TSC1 PTPN12 NLRP3 CASP3 PTPRA PTEN MYL12A AP1B1 CLTA AP2M1 EBI3 LBP TLR2 CD80 FPR2 CXCL10 IGF2R NAIP UBASH3B AP1S2 TRAF6 HLA-DQB1 MYO5A

Column: 41467_2022_29552_MOESM14_ESM.xlsx-Sup_table_10-3_for_sup_Fig_2c-Supplementary_Data_10-3
Caption: enriched for integrin, TNFR2, and PI3K/Akt signaling (Supplementary Fig. 2a, b and Supplementary Data **10**)  Suppementary Data 10
Genes (58): TOP2A PSMB10 IRF7 SMC1A BIRC5 CDKN1A IFITM3 SOCS1 UBE2L6 BBC3 CCNB2 STAT1 CCL5 MDM2 IFIH1 ADAR HSP90B1 IRF9 HLA-A PSME1 CCNG1 IFI35 USP25 IFIT3 HLA-G CDK4 SKP2 PSMB8 SASS6 DDIT3 B2M SERPINE2 BAG1 CDKN2C PRC1 TAP1 STAT2 USP18 OAS1 NLRC5 ISG15 TLR3 DHX58 PSMB9 HSPA5 IFIT2 DNAJC3 IL18 CCND1 PTTG1 TP53INP1 PLK1 ZBP1 CDC34 TAPBP PML UBE2C RIGI

Column: 41467_2022_29552_MOESM10_ESM.xlsx-Sup_table_6_for_Fig_1f-Supplementary_Data_6
Caption: unique transcriptional signature34,35. Some DAM signature genes, such as Cst7, Axl, Lpl, Itgax, Clec7a, Cox**6**  Suppementary Data 6
Genes (53): IL1RN MAP1LC3A EIF3J TJP1 AKT2 COX4I1 TNF PPP3CA NDUFB4 FGR MT-ND4 TLR2 GADD45B RPLP0 PPP1CA ATP5F1D PLD1 IDE CCL3L3 HLA-A LAMP1 MAPKAPK2 EIF3B BCL2L1 CXCL10 CCL4 CD83 COX5A COX6A2 ATP6V1F TUBB TJP2 RPL3 TRAF3 BCL2 TAB2 BCL2A1 COX8A PRKAR1B PIK3CG PLD3 CASK PARP1 COX7A2 CTSB CD80 RPL41 EIF4A3 F11R PDK3 VAMP3 PTEN ELF4
